Source: Rummagene, which extracts columns of genes from supplementary tables. Genes are given as human symbols even where the study used another organism, and not in the table's order.

Genes (5): IRF1 IRF7 IRF9 RSAD2 STAT2
Column: EMMM-12-e11793-s004.xlsx-6E-Unnamed_1
Caption: 0.01, ***P ≤ 0.001, ****P ≤ 0.0001 (Mann–Whitney U‐test). Exact P‐values are provided in **Dataset EV2**  Dataset EV2  Click here for additional data file

Genes (27): ALDH1A3 ARC BUB1B CENPE EDNRB FLG GLRX GPAT4 GSTA4 IFIT1 ISG15 KLK13 KRT6B LCE1D LRR1 MCOLN3 MGST2 NPL OAS2 PLSCR1 PMEL RBP2 RSAD2 RTP4 S100A9 SLC10A6 TYR
Column: EMMM-12-e11793-s003.xlsx-GO_BiolProc_2017b-Genes
Caption: are genes characteristic for the “Type I Interferon Response” (Table 1A and B, and **Dataset EV1**)  Dataset EV1  Click here for additional data file

Genes (14): ALDH1A3 BUB1B CENPE EDNRB GLRX ISG15 KLK13 LRR1 MCOLN3 MGST2 NPL OAS2 RBP2 SLC10A6
Column: EMMM-12-e11793-s003.xlsx-Reactome_2016-Genes
Caption: are genes characteristic for the “Type I Interferon Response” (Table 1A and B, and **Dataset EV1**)  Dataset EV1  Click here for additional data file

Paper: PMC7507082
